Paper: PMC11739479
Gene lists read by software from the paper's tables and supplementary files (Rummagene). Names were converted to human gene symbols, whatever the organism studied; row order is not kept.

Column: 41598_2024_84909_MOESM2_ESM.xlsx-S4-Supplementary_Table4_List_of_genes_included_in_the_SNUBH_panel
Genes (100): ABL1, ABL2, ACVR1, ACVR1B, ADGRA1, AGO2, AHNAK2, AKT1, AKT2, AKT3, ALK, ALOX12B, AMER1, ANKRD11, APC, AR, ARAF, ARFRP1, ARID1A, ARID1B, ARID2, ARID5B, ASXL1, ASXL2, ATM, ATR, ATRX, AURKA, AURKB, AURKC, AXIN1, AXIN2, AXL, B2M, BABAM1, BAP1, BARD1, BBC3, BCL10, BCL2, BCL2L1, BCL2L11, BCL2L2, BCL6, BCOR, BCORL1, BCR, BIRC3, BLM, BMPR1A, BRAF, BRCA1, BRCA2, BRD2, BRD3, BRD4, BRIP1, BTG1, BTK, CALR, CARD11, CARM1, CASP8, CBFB, CBL, CCND1, CCND2, CCND3, CCNE1, CD274, CD276, CD79A, CD79B, CDC42, CDC73, CDH1, CDK12, CDK4, CDK6, CDK8, CDKN1A, CDKN1B, CDKN2A, CDKN2B, CDKN2C, CEBPA, CENPA, CHD2, CHD4, CHEK1, CHEK2, CIC, CREBBP, CRKL, CRLF2, CSDE1, CSF1R, CSF3R, CTCF, CTLA4

Column: 41598_2024_84909_MOESM2_ESM.xlsx-S4-Unnamed_1
Genes (100): ABRAXAS1, CCNQ, CTNNA1, CTNNB1, CUL3, CXCR4, CYLD, CYSLTR2, DAXX, DCUN1D1, DDR1, DDR2, DICER1, DIS3, DNAJB1, DNMT1, DNMT3A, DNMT3B, DOT1L, DROSHA, DUSP4, E2F3, EED, EGFL7, EGFR, EIF1AX, EIF4A2, EIF4E, ELF3, EMSY, EP300, EPAS1, EPCAM, EPHA3, EPHA5, EPHA7, EPHB1, ERBB2, ERBB3, ERBB4, ERCC2, ERCC3, ERCC4, ERCC5, ERF, ERG, ERRFI1, ESR1, ETV1, ETV4, ETV5, ETV6, EWSR1, EZH1, EZH2, FANCA, FANCC, FANCD2, FANCE, FANCF, FANCG, FANCL, FAS, FAT1, FBXW7, FGF10, FGF14, FGF19, FGF23, FGF3, FGF4, FGF6, FGFR1, FGFR2, FGFR3, FGFR4, FH, FLCN, FLT1, FLT3, FLT4, FOXA1, FOXL2, FOXO1, FOXP1, FRS2, FUBP1, FYN, GABRA6, GATA1, GATA2, GATA3, GATA4, GATA6, GID4, GLI1, GNA11, GNA13, GNAQ, TENT5C

Column: 41598_2024_84909_MOESM2_ESM.xlsx-S4-Unnamed_2
Genes (97): GNAS, GPS2, GREM1, GRIN2A, GRM3, GSK3B, H1-2, H2BC5, H3-3A, H3-3B, H3-5, H3C1, H3C10, H3C11, H3C12, H3C13, H3C15, H3C2, H3C3, H3C4, H3C6, H3C7, H3C8, HDAC9, HGF, HLA-B, HNF1A, HOXB13, HRAS, HSD3B1, HSP90AA1, ICOSLG, ID3, IDH1, IDH2, IFNGR1, IGF1R, IGF2, IKBKE, IKZF1, IL10, IL7R, INHA, INHBA, INPP4A, INPP4B, INPPL1, INSR, IRF2, IRF4, IRS1, IRS2, JAK1, JAK2, JAK3, JUN, KDM5A, KDM5C, KDM6A, KDR, KEAP1, KEL, KIT, KLF4, KLHL6, KMT2A, KMT2B, KMT2C, KMT2D, KMT5A, KNSTRN, KRAS, LATS1, LATS2, LMO1, LRP1B, LYN, LZTR1, MAGI2, MALT1, MAP2K1, MAP2K2, MAP2K4, MAP3K1, MAP3K13, MAP3K14, MAP3K4, MAPK1, MAPK3, MAPK8, MAPKAP1, MAX, MCL1, MDC1, MDM2, MDM4, MED12

Column: 41598_2024_84909_MOESM2_ESM.xlsx-S4-Unnamed_3
Genes (99): MEF2B, MEN1, MET, MGA, MITF, MLH1, MPL, MRE11, MSH2, MSH3, MSH6, MSI1, MSI2, MST1, MST1R, MTOR, MUTYH, MYB, MYC, MYCL, MYCN, MYD88, MYOD1, NBN, NCOA3, NEGR1, NF1, NF2, NFE2L2, NFKBIA, NKX2-1, NKX3-1, NOTCH1, NOTCH2, NOTCH3, NOTCH4, NPM1, NRAS, NSD1, NTHL1, NTRK1, NTRK2, NTRK3, NUF2, NUP93, NUTM1, PAK1, PAK3, PAK5, PAK6, PALB2, PARP1, PAX5, PAX8, PBRM1, PDCD1, PDCD1LG2, PDGFB, PDGFRA, PDGFRB, PDK1, PDPK1, PGR, PHOX2B, PIK3C2B, PIK3C2G, PIK3C3, PIK3CA, PIK3CB, PIK3CD, PIK3CG, PIK3R1, PIK3R2, PIK3R3, PIM1, PLCG2, PLK2, PMAIP1, PMS1, PMS2, PNRC1, POLD1, POLE, PPARG, PPM1D, PPP2R1A, PPP4R2, PPP6C, PRDM1, PRDM14, PREX2, PRKAR1A, PRKCI, PRKD1, PRKDC, PRKN, PRSS1, PRSS8, PTCH1

Column: 41598_2024_84909_MOESM2_ESM.xlsx-S4-Unnamed_4
Genes (100): COP1, PTEN, PTP4A1, PTPN11, PTPRD, PTPRS, PTPRT, QKI, RAB35, RAC1, RAC2, RAD21, RAD50, RAD51, RAD51B, RAD51C, RAD51D, RAD52, RAD54L, RAF1, RANBP2, RARA, RASA1, RB1, RBM10, RECQL, RECQL4, REL, RET, RHEB, RHOA, RICTOR, RIT1, RNF43, ROS1, RPS6KA4, RPS6KB2, RPTOR, RRAGC, RRAS, RRAS2, RSPO1, RSPO2, RTEL1, RUNX1, RUNX1T1, RXRA, RYBP, SDHA, SDHAF2, SDHB, SDHC, SDHD, SESN1, SESN2, SESN3, SETD2, SF3B1, SH2B3, SH2D1A, SHOC2, SHQ1, SLIT2, SLX4, SMAD2, SMAD3, SMAD4, SMARCA4, SMARCB1, SMARCD1, SMO, SMYD3, SNCAIP, SOCS1, SOS1, SOX10, SOX17, SOX2, SOX9, SPEN, SPOP, SPRED1, SPTA1, SRC, SRSF2, STAG2, STAT3, STAT4, STAT5A, STAT5B, STK11, STK40, SUFU, SUZ12, SYK, TAF1, TAP1, TAP2, TBX3, WHR1

Column: 41598_2024_84909_MOESM2_ESM.xlsx-S4-Unnamed_5
Genes (44): CCN6, ELOC, NSD2, NSD3, SDCBP, TCF3, TCF7L2, TEK, TERT, TET1, TET2, TGFBR1, TGFBR2, TMEM127, TMPRSS2, TNFAIP3, TNFRSF14, TOP1, TOP2A, TP53, TP53BP1, TP63, TRAF2, TRAF7, TSC1, TSC2, TSHR, U2AF1, UPF1, VEGFA, VHL, VTCN1, WWTR1, XIAP, XPO1, XRCC2, YAP1, YES1, ZBTB2, ZFHX3, ZNF217, ZNF703, ZNRF3, ZRSR2
